Gene lists read by software from the paper's tables and supplementary files (Rummagene). Names were converted to human gene symbols, whatever the organism studied; row order is not kept.

Genes (7): IFNG, MARVELD1, TNF, IL12B, IL6, EMD, UXT
Column: 41598_2024_Article_58885.nxml-Table_1-Gene_symbol

Paper: PMC11006870
